Paper: PMC11042938
Gene lists read by software from the paper's tables and supplementary files (Rummagene). Names were converted to human gene symbols, whatever the organism studied; row order is not kept.

Column: aging-16-205684-s001.xls-Supplementary_Table_1-Supplementary_Table_1_Ferroptosis-related_genes_in_FerrDb_database
Genes (416): ABCC1, ABCC5, ABHD12, ACADSB, ACO1, ACOT1, ACSF2, ACSL1, ACSL3, ACSL4, ACVR1B, ADAM23, ADAMTS13, ADIPOQ, AEBP2, AGPAT3, AGPS, AHCY, AIFM2, AKR1C1, AKR1C2, AKR1C3, AKT1S1, ALDH3A2, ALOX12, ALOX12B, ALOX15, ALOX15B, ALOX5, ALOXE3, AMN, ANO6, AQP3, AQP5, AQP8, AR, ARF6, ASAH2, ATF2, ATF3, ATF4, ATG13, ATG16L1, ATG3, ATG4D, ATG5, ATG7, ATM, ATP5MC3, BACH1, BAP1, BCAT2, BECN1, BEX1, BID, BMAL1, BRD2, BRD3, BRD4, BRD7, BRDT, BRPF1, CA9, CAMKK2, CARS1, CAV1, CBS, CCDC6, CD44, CD82, CDC25A, CDCA3, CDH1, CDKN1A, CDKN2A, CDO1, CFL1, CGAS, CHAC1, CHMP1A, CHMP5, CHMP6, CHP1, CIRBP, CISD1, CISD2, CISD3, CLTRN, COPZ1, COX4I2, CP, CPEB1, CREB1, CREB3, CREB5, CS, CTSB, CYB5R1, CYBB, CYGB, CYP4F8, DAZAP1, DCAF7, DDR2, DECR1, DHODH, DLD, DNAJB6, DPEP1, DPP4, DUOX1, DUOX2, ECH1, EGFR, EGLN2, EGR1, ELAVL1, ELOVL5, EMC2, ENO3, ENPP2, EPAS1, ETV4, EZH2, FABP4, FADS1, FADS2, FANCD2, FAR1, FBXW7, FGF21, FH, FLT3, FNDC5, FOXO4, FTH1, FTL, FTMT, FURIN, FXN, FZD7, G6PD, GABARAPL1, GABARAPL2, GALNT14, GCH1, GCLC, GDF15, GJA1, GLRX5, GLS2, GOT1, GPAT4, GPX4, GRIA3, GSK3B, GSTM1, GSTZ1, HCAR1, HDDC3, HELLS, HIF1A, HILPDA, HMGB1, HMOX1, HRAS, HSF1, HSPA5, HSPB1, ID1, IDH1, IDH2, IDO1, IFNA1, IFNA10, IFNA13, IFNA14, IFNA16, IFNA17, IFNA2, IFNA21, IFNA4, IFNA5, IFNA6, IFNA7, IFNA8, IFNG, IL1B, IL6, INTS2, IREB2, ISCU, JUN, KDM3B, KDM4A, KDM5A, KDM5C, KDM6B, KEAP1, KIF20A, KLF2, KLHDC3, KMT2D, KRAS, LAMP2, LCE2C, LCN2, LGMN, LIFR, LIG3, LONP1, LPCAT3, LPIN1, LYRM1, MAP1LC3A, MAP3K11, MAP3K14, MAPK1, MAPK14, MAPK3, MAPK8, MAPK9, MAPKAP1, MARCHF5, MDM2, MDM4, MEF2C, METTL14, MFN2, MGST1, MIB1, MIB2, MICU1, MIOX, MLLT1, MLST8, MMD, MPC1, MS4A15, MT1G, MTCH1, MTDH, MTF1, MTOR, MUC1, MYB, MYCN, NCOA3, NCOA4, NDRG1, NEDD4, NEDD4L, NF2, NFE2L2, NFS1, NOS2, NOX1, NOX3, NOX4, NOX5, NQO1, NR1D1, NR1D2, NR4A1, NR5A2, NRAS, NT5DC2, NUPR1, OSBPL9, OTUB1, P4HB, PANX1, PANX2, PAQR3, PARK7, PARP1, PARP10, PARP11, PARP12, PARP14, PARP15, PARP16, PARP2, PARP3, PARP4, PARP6, PARP8, PARP9, PDK4, PDSS2, PEBP1, PEDS1, PEX10, PEX12, PEX2, PEX3, PEX6, PGD, PGRMC1, PHF21A, PHKG2, PIEZO1, PIK3CA, PIR, PLA2G6, PLIN2, PML, POM121L12, POR, PPARA, PPARD, PPARG, PPP1R13L, PRDX1, PRDX6, PRKAA1, PRKAA2, PRKCA, PROK2, PROM2, PRR5, PTEN, PTGS2, PTPN18, PTPN6, QSOX1, RARRES2, RB1, RBMS1, RELA, RICTOR, RPL8, RPTOR, RRM2, SAT1, SCD, SCP2, SELENOI, SENP1, SESN2, SIAH2, SIRT1, SIRT2, SIRT3, SIRT6, SLC11A2, SLC16A1, SLC1A5, SLC25A28, SLC38A1, SLC39A14, SLC39A7, SLC3A2, SLC40A1, SLC7A11, SMAD7, SMG9, SMPD1, SNCA, SNX4, SNX5, SOCS1, SOX2, SQSTM1, SRC, SREBF1, SREBF2, SRSF9, STAT3, STING1, STK11, SUV39H1, TAFAZZIN, TBK1, TERT, TF, TFAM, TFAP2A, TFR2, TFRC, TGFB1, TGFBR1, TIMM9, TIMP1, TLR4, TMBIM4, TMSB4X, TMSB4Y, TNFAIP3, TOR2A, TP53, TP63, TRIB2, TRIM21, TRIM26, TRIM46, TSC1, TTPA, TXN, TYRO3, ULK1, ULK2, USP11, USP35, USP7, VCP, VDAC2, VDR, WIPI1, WIPI2, WWTR1, YAP1, YTHDC2, YY1AP1, ZEB1, ZFP36

Column: aging-16-205684-s002.xls-Supplementary_Table_2-Supplementary_Table_2_Differentially_expressed_genes_between_normal_group_and_plaque_group
Genes (60): ADIPOQ, ALOX12, ALOX15B, ALOXE3, AMN, AQP5, AQP8, ASAH2, BRD2, BRPF1, CA9, CAV1, CDC25A, CHAC1, CS, DLD, DPEP1, ETV4, FGF21, FZD7, GABARAPL1, GLS2, HCAR1, HMGB1, IDO1, IFNA2, IFNA21, IFNG, LAMP2, MAPK1, MDM4, MIB2, MIOX, MS4A15, MTDH, NOS2, NOX1, NOX4, NOX5, OSBPL9, PANX2, PIK3CA, PLIN2, POM121L12, PRKAA1, PTEN, RBMS1, SIAH2, SMPD1, SQSTM1, SUV39H1, TERT, TFR2, TIMM9, TSC1, ULK1, USP7, YTHDC2, YY1AP1, ZEB1

Column: aging-16-205684-s004.xls-Supplementary_Table_5-Supplementary_Table_5_Gene_expression_matrix_of_turquoise_module_in_WGCNA_analysis
Genes (74): ACADSB, ACOT1, ADAMTS13, ADIPOQ, AGPAT3, AGPS, ALOX15, ALOX15B, AMN, AQP5, AQP8, ASAH2, ATF2, ATG16L1, ATG3, ATG4D, ATG5, CDC25A, CDCA3, CDKN2A, CHAC1, CHMP1A, CHMP6, CISD2, CISD3, CREB1, CREB3, DPEP1, FADS2, FGF21, GOT1, GPX4, GSTZ1, HCAR1, ID1, IFNA4, IREB2, ISCU, KDM3B, KLHDC3, LAMP2, MDM4, MIB2, MIOX, MS4A15, NCOA3, NFS1, PANX2, PARK7, PARP10, PARP4, PARP6, PARP8, PHF21A, PIEZO1, PLA2G6, POM121L12, PRDX1, PRKAA1, RB1, SLC16A1, SNX4, SNX5, SRSF9, STK11, TERT, TFR2, TMBIM4, TOR2A, TRIM21, TRIM46, TSC1, ULK2, YAP1
